Paper: PMC11788437
Source: Rummagene, which extracts columns of genes from supplementary tables. Genes are given as human symbols even where the study used another organism, and not in the table's order.

Column: 41408_2025_1214_MOESM1_ESM.xlsx-Table_S7-Unnamed_3
Genes (17): IRF4 BATF RELA STAT1 SPI1 ETS1 TF STAT2 BCL11A IKZF1 PRDM1 CEBPB JUND EBF1 JUN CBX2 TCF12

Column: 41408_2025_1214_MOESM1_ESM.xlsx-Table_S7-Unnamed_11
Genes (7): SAMD9L CD82 MAML2 IFITM1 RIPOR2 DDX60L NCF2

Column: 41408_2025_1214_MOESM1_ESM.xlsx-Table_S7-Unnamed_12
Genes (11): IFITM1 NCF2 ZC3H12C IFIT1 MAML2 SAMD9L CD80 CCL4L2 CD82 TNF ICAM1

Column: 41408_2025_1214_MOESM1_ESM.xlsx-Table_S7-Unnamed_13
Genes (12): PLAU NCF2 LGALS3 CD80 CCL4L2 IFIT5 ICAM1 IFI35 IFIT1 NOTCH2 IFITM1 IFIT3

Column: 41408_2025_1214_MOESM1_ESM.xlsx-Table_S7-Unnamed_14
Genes (13): NCF2 SYNPO EPSTI1 IFI44L TNF IFIT1 DDX60L HERC5 MT2A ZC3H12C NOTCH2 ICAM1 CCL3L3

Column: 41408_2025_1214_MOESM1_ESM.xlsx-Table_S7-Unnamed_15
Genes (13): EBI3 DHX58 HERC6 ROPN1L IFI35 CCL4L2 IL4I1 ENTPD1 MAP3K8 EPSTI1 PLAU IFIT1 CCL3L3

Column: 41408_2025_1214_MOESM1_ESM.xlsx-Table_S7-Unnamed_16
Genes (14): TNFRSF4 MPEG1 ZC3H12C EPSTI1 DTX4 IFIT3 ENTPD1 SYNPO HERC6 EBI3 IFIT1 IL6R MAP3K8 LGALS3

Column: 41408_2025_1214_MOESM1_ESM.xlsx-Table_S7-Unnamed_17
Genes (14): MAP3K8 DHX58 SYNPO IFI44L EBI3 MPEG1 CIITA TAP1 CIMAP1B MUCL3 MT2A SAMSN1 BCL10 ICAM1

Column: 41408_2025_1214_MOESM1_ESM.xlsx-Table_S7-Unnamed_18
Genes (13): ENTPD1 EPHB1 MUCL3 IL4I1 SLAMF7 IFIT3 EPSTI1 TNFAIP3 CMPK2 BTBD19 BCL10 HELZ2 NOTCH2

Column: 41408_2025_1214_MOESM1_ESM.xlsx-Table_S7-Unnamed_19
Genes (15): IL6R OAS2 ZC3H12C EBI3 ISG15 MAP3K8 BCL10 LRRN3 BTBD19 ICAM1 DTX4 CCL3L3 IGSF3 CD1C NOTCH2

Column: 41408_2025_1214_MOESM1_ESM.xlsx-Table_S7-Unnamed_20
Genes (14): MT2A DDX60 CMPK2 HERC5 IFI44 AIRE SAMSN1 BCL2A1 DHX58 BCL10 HERC6 EBI3 NABP1 CAV1

Column: 41408_2025_1214_MOESM1_ESM.xlsx-Table_S7-Unnamed_21
Genes (15): EPSTI1 BTBD19 SLAMF7 CIITA MT2A ANKRD33B CCL3L3 COL1A1 DRAM1 HELZ2 DDX60 CXCL10 CMPK2 SAMSN1 CYB5R2

Column: 41408_2025_1214_MOESM1_ESM.xlsx-Table_S7-Unnamed_22
Genes (16): SLAMF7 DUSP15 CIITA MAP3K8 LRRN3 EBI3 HERC6 CCR7 DHX58 CYB5R2 SAMSN1 CCL4 NOTCH2 NFKBIE HLA-DRB5 BTBD19

Column: 41408_2025_1214_MOESM1_ESM.xlsx-Table_S7-Unnamed_23
Genes (16): EPHB1 EPSTI1 CCL3L3 BCL10 ARHGAP25 TNFSF15 STAT1 HLA-DQA1 OASL LRRC32 HELZ2 ANKRD33B SOCS1 CMPK2 IFI44 BCL2A1

Column: 41408_2025_1214_MOESM1_ESM.xlsx-Table_S7-Unnamed_24
Genes (14): ARHGAP31 FOSL1 HERC6 EBI3 BTBD19 ISG15 DDX60 ASB2 CCL4 PHEX TRAF1 PLEK RASGRP1 BST2

Column: 41408_2025_1214_MOESM1_ESM.xlsx-Table_S7-Unnamed_25
Genes (15): DDX60 DENND3 MPEG1 CIITA NFKBIE HELZ2 NABP1 OASL SAMSN1 TNFSF15 CMPK2 VIM BATF3 CXCL10 CLEC2D

Column: 41408_2025_1214_MOESM1_ESM.xlsx-Table_S7-Unnamed_26
Genes (14): DDX60 XAF1 APOL6 TRAF1 ARHGAP31 NABP1 FEZ1 RHOF DTX4 CIITA EMILIN2 HELZ2 ISG15 ASB2

Column: 41408_2025_1214_MOESM1_ESM.xlsx-Table_S7-Unnamed_27
Genes (13): ANKRD33B SOCS1 MET NFKBIE PLEK HELZ2 BST2 SLC43A3 EBI3 CLEC2D VIM SLAMF7 TRAF1

Column: 41408_2025_1214_MOESM1_ESM.xlsx-Table_S7-Unnamed_28
Genes (12): XAF1 DTX4 SOCS1 BCL2A1 STX11 EMILIN2 SLAMF7 HLA-DRB5 CIITA HCK LRRC32 ANKRD33B

Column: 41408_2025_1214_MOESM1_ESM.xlsx-Table_S7-Unnamed_29
Genes (11): CIITA PLEK ANKRD33B IL21R ISG15 OAS2 OASL RASGRP1 CCR7 CAV1 CEBPD

Column: 41408_2025_1214_MOESM1_ESM.xlsx-Table_S7-Unnamed_30
Genes (11): DRAM1 AEN OASL CYB5R2 IFI44 OAS3 TNFAIP3 MX1 BST2 OAS2 RHOF

Column: 41408_2025_1214_MOESM1_ESM.xlsx-Table_S7-Unnamed_31
Genes (12): OAS3 APOL6 SLAMF7 XAF1 MET LTA FAS ISG15 IRF7 RHOF TRAF1 BATF3

Column: 41408_2025_1214_MOESM1_ESM.xlsx-Table_S7-Unnamed_32
Genes (13): BST2 CD44 STX11 VIM HLA-DQA1 TRAF1 PTGER4 CD58 BCL2A1 IRF7 OAS3 OASL B3GNT7

Column: 41408_2025_1214_MOESM1_ESM.xlsx-Table_S7-Unnamed_33
Genes (11): IRF7 OAS3 SLC43A3 USP18 ARHGAP31 BTBD19 TYMP OAS2 CCL4 IFI6 CCL17

Column: 41408_2025_1214_MOESM1_ESM.xlsx-Table_S7-Unnamed_34
Genes (11): CIITA BCL2A1 CCL4 CCL22 SLC43A3 CD48 OAS3 STX11 STAT1 HLA-DRB5 USP18

Column: 41408_2025_1214_MOESM1_ESM.xlsx-Table_S7-Unnamed_35
Genes (11): IL21R MX1 IRF7 APOL6 DENND3 PLEK CCL22 IFI6 PTGER4 FAS TNFSF15

Column: 41408_2025_1214_MOESM1_ESM.xlsx-Table_S7-Unnamed_36
Genes (10): PTPN3 BCL2A1 DUSP15 ARHGAP25 STX11 LYSMD2 CCL4 STAT1 IFI6 CCL22

Column: 41408_2025_1214_MOESM1_ESM.xlsx-Table_S7-Unnamed_37
Genes (8): STAT1 IL21R MX1 DENND3 OASL USP18 PTPN3 BST2

Column: 41408_2025_1214_MOESM1_ESM.xlsx-Table_S7-Unnamed_38
Genes (8): FAS CCR7 TRIP10 ARHGAP31 CCL22 APOL6 VIM USP18

Column: 41408_2025_1214_MOESM1_ESM.xlsx-Table_S7-Unnamed_39
Genes (7): FAS MX1 TSPAN33 OAS2 ASB2 STAT1 XAF1

Column: 41408_2025_1214_MOESM1_ESM.xlsx-Table_S7-Unnamed_40
Genes (6): STX11 CD48 NFKBIE VIM MX1 CLEC2D
